Paper: PMC3335609
Gene lists read by software from the paper's tables and supplementary files (Rummagene). Names were converted to human gene symbols, whatever the organism studied; row order is not kept.

Column: GRI2011-980150.nxml--Common
Caption: genes (Figure 4). Each individual gene in these 3 gene clusters is listed in **Table 2**  A detailed gene list of the 3 LOH gene clusters separating SS from NCGPR21TNFSF15CDK5RAP2RGS3MNABLHX6FBXW2ALADNDUFA8PTGS1ORM2AMBPGSNRAB14STOMPRPF4POLE3ATP6V1G1TRAF1C5ORM1PDCLSLC31A1PSMD5CHST3ADD3GDF2DUSP13RUFY2MAWBPMYOZ1SIRT1GALNACT-2H2AFY2ZDHHC6MRPS16ZNF22CBARA1KIAA0913TCF7L2ZNF37APRF1CREMALOX5TACR2DNAJB12CAMK2GNUDT13DNA2LSUPV3L1PDCD4SGPL1COL13A1PLAUPPYR1MAPK8HNRPH3RBP3SLC25A16ADRA2AANXA7PPP3CBZNF32DUSP5XPNPEP1EIF4EBP2DDX21NEUROG3P4HA1ERCC6KIAA0514ZNF239GDF10HABP2RETADKNDST2CXCL12DOCK1CUL2ANXA8SHOC2SPOCK2MXI1SEC24CPRG1HNRPFVCLPSAPHK1MIPEPMRP63HSMPP8CRYL1XPO4SACSSAP18GJA3SGCGFGF9
Genes (97): CAMK2G, SACS, STOM, XPNPEP1, SAP18, HNRNPH3, MXI1, GSN, ZNF32, SPOCK2, ORM2, PDCD4, SHOC2, DOCK1, ZSWIM8, RC3H2, PDCL, FGF9, NDST2, HK1, CSGALNACT2, MIPEP, MACROH2A2, CRYL1, PBLD, NDUFA8, CUL2, SGPL1, GPRIN2, ALAD, DUSP5, TRAF1, SLC31A1, SEC24C, ZDHHC6, ADRA2A, MPHOSPH8, GJA3, CHST3, LHX6, PPP3CB, DNA2, MICU1, RBP3, SUPV3L1, ATP6V1G1, MRPL57, ALOX5, DNAJB12, MAPK8, COL13A1, ORM1, CDK5RAP2, HNRNPF, AMBP, SGCG, RUFY2, ADK, PLAU, GDF10, NUDT13, PRF1, EIF4EBP2, TACR2, CXCL12, PRPF4, RGS3, NEUROG3, VCL, PSAP, PSMD5, MYOZ1, FBXW2, HABP2, C5, P4HA1, TCF7L2, GDF2, POLE3, SLC25A16, DDX21, TNFSF15, RET, ZNF239, PTGS1, RAB14, CREM, SIRT1, ZNF37A, MRPS16, GPR21, ANXA7, ERCC6, ZNF22, ANXA8, ADD3, XPO4
